Source: Rummagene, which extracts columns of genes from supplementary tables. Genes are given as human symbols even where the study used another organism, and not in the table's order.

Genes (41): ABCB1, ALDH1A1, FLT1, GLI4, JAG1, JAG2, KLF4, KRAS, KRT19, LEF1, LGR5, MET, MKI67, MMP7, MSI1, MSX2, MYC, NANOG, NEK2, NOTCH1, NOTCH2, PLAUR, POU5F1, PROM1, PTCH1, PTCH2, PTEN, RB1, SERPINE1, SHH, SOX2, SOX9, TCF7, TCF7L1, TCF7L2, TGFB1, TJP1, TNFAIP3, TNFSF10, VEGFA, VIM
Column: bjc2013132x4.doc-0-Unnamed_0; bjc2013132x5.doc-0-Unnamed_0
Caption: Click here for additional data file

Paper: PMC3668460
